Paper: PMC13574816
Gene lists read by software from the paper's tables and supplementary files (Rummagene). Names were converted to human gene symbols, whatever the organism studied; row order is not kept.

Column: v1.xml-Table_1-Protein
Genes (11): NLRP1, NLRP10, NLRP12, NLRP13, NLRP14, NLRP2, NLRP3, NLRP5, NLRP6, NLRP7, NLRP8
